Paper: PMC2781748
Source: Rummagene, which extracts columns of genes from supplementary tables. Genes are given as human symbols even where the study used another organism, and not in the table's order.

Column: btp510_supplemental_5_network.txt--MAP2K3
Caption: [Supplementary Data]
Genes (144): HLA-B, INS, PAX6, BAD, ELK4, MECOM, DOCK1, LCK, CISH, MAP3K7, MAP2K7, MAP4K1, MAX, TP53, ATF4, MAPT, CCL5, PPP5C, DDIT3, SLIT1, TRADD, DRD2, GNG12, HBEGF, RND1, INSR, LEPR, ADAM10, CDC25A, STAT3, SRC, PDX1, MAP2K1, MAP3K10, SLIT2, JUN, ROBO1, TNF, FADD, RAPGEF1, RAF1, IKBKB, CD247, LTBP1, IFNG, BRAF, CD244, FAS, VEGFA, PPM1A, MEF2C, MTOR, BCL2, FOS, CDH1, TNFRSF1A, HGF, MAP2K3, PLK1, CASP10, SOCS3, PAK1, CTNND1, MAP2K2, IQGAP1, KDR, VEGFC, MAP3K8, NEUROG3, RAC1, FCER1G, ARHGEF6, ILK, FARP2, MAPKAPK5, EIF4B, SH2D1A, RPS6, VCAM1, ADAM17, MET, MOS, MAP2K4, KIR3DL2, CDC25B, CD48, RASGRP1, RHOA, GSK3B, ZAP70, CXCL1, MAP4K4, NLK, ONECUT1, CXXC4, CASP8, YES1, CASP3, FYN, RHEB, TNFRSF1B, LTA, TRAF6, PTK2, CXCR4, ELK1, TRAF2, CDKN1A, CD80, GAB2, MAP2K6, GRB2, RASGRP3, MYC, PCNA, CD28, MAP3K1, MAP3K6, JUND, ROBO3, SLC9A1, FOXO1, RB1, PDPK1, PTK2B, SYK, ATF2, MAP3K14, EGFR, PKMYT1, CDC42, MAP3K5, MAP3K20, LCP2, CTNNB1, FST, CXCL8, TYROBP, TNFSF10, PTPRC, PTPN11, CASP9, HIF1A, BCL2L1

Column: btp510_supplemental_5_network.txt--MAP2K6
Caption: [Supplementary Data]
Genes (164): PLCG2, MMP7, LEPR, STMN1, MAP2K6, CDKN1A, MAP3K10, G6PC1, SYK, CCR1, MAP2K7, INSR, SNAI2, MAP3K6, GRB2, PDPK1, DFFA, CDC42, TJP1, MAX, CASP3, MAP2K4, LCK, TNFRSF1B, JUN, ELK4, MAPT, CDC25A, CDKN2B, NFATC4, SLC9A1, CXCL1, EGFR, TRAF2, BAD, CASP9, MAP4K2, RAC1, TAB2, RAF1, SLC2A4, FOS, SOCS3, PITX2, CTNND1, DOCK1, PAX6, BRAF, CD28, RND1, MAP3K5, MAP4K3, MAP3K14, NFKBIA, CCL4, FOXO1, TNFRSF10C, ROBO1, TNFRSF10D, CXCR2, CXCL8, TRADD, TNFSF10, MAP2K1, BCL2, GAB2, MAP2K3, HIF1A, MAP3K1, CDH1, MINK1, TNFRSF10B, DAXX, CASP7, PRKCZ, EIF4B, MAP2K2, BAX, TYROBP, ARHGEF12, MAP3K7, MEF2C, CASP10, RPS6, INS, PTPRC, PLK1, ZAP70, MOS, GSK3B, CSF2, PDK1, LCP2, PCNA, FADD, RASGRP1, TAB1, PTK2, ATF4, FYN, MAPKAPK5, NLK, IKBKB, PAK1, MAP3K8, RHOA, SH2D1A, HBEGF, CD244, ELK1, LYN, ADAM10, KDR, CDC25B, FARP2, BID, MET, PTK2B, FCER1G, CCL5, IQGAP1, PKMYT1, RHEB, MAP3K20, FOSL1, PPARD, KIR3DL2, IFNG, MTOR, CCND1, CASP6, SFN, TNFRSF11B, CD247, PDX1, SRC, IL1B, MAP3K12, CDC6, MAP3K13, TNF, MAP4K1, FAS, TNFRSF1A, PIM1, CD80, ATF2, JUND, MYC, TP53, RAPGEF1, BLNK, RB1, BCL2L1, CTNNB1, MAP4K4, EIF4EBP1, IL6, PTPN11, CASP8, TRAF6, NEUROG3, CCR3, DDIT3
